Paper: PMC12140095
Source: Rummagene, which extracts columns of genes from supplementary tables. Genes are given as human symbols even where the study used another organism, and not in the table's order.

Column: ijmm-56-02-05556.nxml-Table_I-Subunits
Genes (13): CHD1, SMARCA2, PBRM1, INO80, BRD9, SMARCC2, CHD9, SMARCC1, SMARCB1, CHD7, SS18, BRD7, SMARCA4

Column: ijmm-56-02-05556.nxml-Table_II-Related_subunits
Genes (13): SMARCB1, SMARCA4, SMARCA2, BRD9, PBRM1, CHD7, BAZ1A, SS18, BRD7, CHD4, CHD1, SMARCC1, ARID1A
